Paper: PMC11360485
Gene lists read by software from the paper's tables and supplementary files (Rummagene). Names were converted to human gene symbols, whatever the organism studied; row order is not kept.

Column: pharmaceutics-16-01092.nxml-Table_2-Levels_of_Factors; pharmaceutics-16-01092.nxml-Table_7-Levels_of_Factors; pharmaceutics-16-01092.nxml-Table_8-Levels_of_Factors
Genes (11): F8, F12, F7, MAMLD1, ATP5PF, F10, F11, F3, F5, F2, F9
